Source: Rummagene, which extracts columns of genes from supplementary tables. Genes are given as human symbols even where the study used another organism, and not in the table's order.

Genes (22): HAPLN2, MAPK3, NEFM, MOG, GAPDH, MYO1D, NEFL, PDE8B, HSPA1B, ALDOC, GDA, GFAP, CNP, GNAQ, H3C8, MBP, PYGM, PGK1, NHERF1, GSN, PLP1, CAMK2B
Column: fncel-10-00018.nxml--Gene
Caption: former report, we extracted 240 genes, of which 106 were preferentially expressed in astrocytes, 8**3**  Proteins with differential abundance in schizophrenia reported as characteristic of individual cell types by transcriptional studies of mouse brain cells and mononuclear cellsALDOCGFAPHIST1H3GHSPA1BPDE8BPYGMSLC9A3R1GNAQMAPK3GAPDHPGK1NEFLNEFMCAMK2BGDACNPMBPMOGGSNHAPLN2MYO1DPLP1

Paper: PMC4754401
